Paper: PMC13642003
Gene lists read by software from the paper's tables and supplementary files (Rummagene). Names were converted to human gene symbols, whatever the organism studied; row order is not kept.

Column: Table1.xlsx-Admera_HBV_Cas12a_Control-Gene
Genes (797): RRM2 POLR1A MRPL45 HECTD1 ERI3 MPPED2 PARD3 CELF1 TECRL AANAT ZMIZ1 FAR1 CARMIL1 PPP2R3B FBXL14 ZFP64 ITGB3BP PAM TMED5 PIK3C3 TRMT9B CREBBP RFTN1 ZCWPW2 HAUS6 ARHGAP8 MAP4K4 ABCC4 PDE2A BPIFC PDP1 NRXN1 ALPK2 MLYCD ABHD6 NDUFAF1 GARIN2 KANK1 FAM114A1 MTUS1 ZNF248 KPNA4 ST3GAL3 COLGALT2 TRIML2 BCAS3 PCCA SLC28A1 TACC2 QPCTL YJU2 KLB TRHDE UNC13A MIPOL1 PDE8B OTUD7A RUNX1 ADARB1 HDAC1 PLEKHN1 PDXK SST HDDC2 NRG1 SPAST MYO10 PI4K2B ATP2B2 DTL GALNT9 KCNN2 GRM7 NCOA2 ARPC4 EXD3 TNFRSF10D UBTD1 NPAS3 MAP1LC3B2 ANXA11 PDLIM5 EFCAB13 KCNK9 GNG7 ATRNL1 CNKSR2 USP30 THSD7A TUFT1 SMYD3 RASSF3 PALD1 SLC35F2 KIF16B DSCAM TWIST2 LATS1 OSMR FUBP3 NEMF CNTNAP2 LPXN KLHL14 ALS2 MFHAS1 PELI2 CENPK ZNF804B GFOD1 RPSA BTRC ARHGAP15 POLR2D ZDHHC7 PTX3 BID GSTT4 ADAM10 VAV3 TACR1 SAMD5 RABGEF1 SYN2 ZNF462 GABRQ ITSN1 BAZ2B RALGAPA2 TERF1 FRS2 SH3BGRL2 PPIP5K2 LRCH2 GLB1 RHBDD1 KALRN RUNX1T1 FANCA SNX31 UBR5 LAMP2 PDE4DIP TDRD9 BCL11B RNASET2 ARHGAP19 CCDC60 SIPA1L1 GPC6 DENND2B SCGB2A1 NKTR DACH1 DOCK5 TRPM7 PRKN PITPNC1 OSBPL3 RALGPS1 DPP6 RHPN1 ARHGAP6 ROCK2 GRM1 CLTRN WNT3 NLGN1 EPG5 DNAJB6 CLEC19A SUZ12 ADAMTS2 ZNF385C RAB3IP CCDC148 FAAP20 GALNT13 RP1L1 COL22A1 KIAA1217 MTUS2 KIRREL1 MARK4 AIG1 CTTNBP2NL NTNG1 NBL1 UCN3 EEF1AKMT2 BMPR2 PRDM16 MYO18A FSTL1 TGFBRAP1 AFF2 AGTPBP1 CSMD3 CHMP3 IPO9 COQ3 PREX2 NXN DCP1B NOL9 WDR7 LRPAP1 EGFL6 RABGAP1L PES1 PUDP TLCD5 ERP27 FGD1 MUC19 LRRC7 CSGALNACT1 HSPA4L OVCH1 CD109 CHL1 PAX7 RBM33 GRAMD1B GAP43 LSM11 DOCK8 LINGO2 CDC42SE2 ELAVL2 NNT CUL1 PTGS1 KIN ANXA10 FGFR2 OR2L13 SLC5A11 LUC7L2 MAP3K4 ANO2 CTBP2 CNTN6 LUZP2 POGLUT3 CLIP1 ZNF331 POU6F2 GLIS3 DPYD TRIM54 MAPRE2 MCPH1 ATP8A1 ARL15 SEMA3E SH3BP5 PRUNE2 HAPLN1 PLEKHA8 CUX1 SPOP CCDC158 ARAP2 GPATCH1 THSD4 CFAP47 ZNF804A USP9X ZBTB10 NRG3 PIGP SAMD4B THBS4 MAPKAP1 IL1RAPL2 RNF182 IGSF5 OXSR1 ADAMTS16 TLN2 EVI5 SH3BGR TENM2 MAST4 PIK3C2B DGKK TF SUPT20H DISC1 HNRNPA1L2 RSRC1 CCDC149 RIDA FBXO39 TCF4 BICRA PTPN20 MYH9 RAP1A GSTCD SLC2A13 TRPM1 LRMDA MALRD1 CCDC171 RELN AVPI1 GNG12 ACIN1 LNX2 OR2F1 FRMD5 RNGTT RECK FXR1 NFIB CREB5 JADE3 ARK2C SLC35F1 MBOAT1 TBL1XR1 NCOR2 LARGE1 SHQ1 SLC38A8 DNER PABPC4L LBP TAOK3 FBLN7 FADS6 DSCAML1 AFF3 NEDD4L RAB3GAP2 CCDC15 NAV3 EFCAB6 TRAF7 PPARGC1A TRAPPC9 FARS2 ACY3 SDK2 GNPAT ITGB3 XXYLT1 ROBO2 GMEB2 TUBGCP3 RBMS1 BCR MORN3 TBCD EPHX2 F13A1 WWOX SFXN5 FXYD1 IAH1 BBS12 CEP128 RANBP17 RNF24 SUB1 ZNF385D SPAG16 ZC3H8 PTPN4 ZBTB16 DNAAF19 RADIL ARV1 KIFC3 AQR TCN2 MRPL3 LIMS1 NOS1AP PEAK1 CCN5 SSBP3 CADM3 CACNA1C ZFYVE26 CNTNAP4 SEPTIN9 KATNAL1 ROR1 CD4 NDUFA5 ZNF385B SLC24A2 STK32B TBXAS1 CNOT1 INTS2 YPEL2 RPL28 AUTS2 PACRG LTBP2 SCRG1 VAPB ESCO1 ATP6V1C1 TJP2 DOP1B PRKG1 AGBL1 PIK3CA TNS1 RAPGEF4 CFAP299 ASH1L PTPRQ BRD7 NCOA1 ERG FHIT E2F7 GOLM1 PCDH7 TMEM168 FGF13 PPAN MSH3 KCNK2 PLXNA4 STPG2 WAC RCOR3 FRMD4A FBXL17 INKA2 KCTD20 HBG1 APBB2 BEST2 GTPBP4 NDUFAF2 PCNX1 HSPA12A GAD1 KCNMB2 NLRP5 DNA2 TENM3 TNIP1 UBR2 MAGI1 GRB14 SOD2 CNTN5 HS6ST2 SLC5A4 SRBD1 ZFR TENM4 VEGFC CREB3L2 PID1 DCC CLOCK TMEM135 AMN1 AFTPH SYT14 NRP1 ABCG1 HLA-DRB5 CSF2RA PRMT8 PCDH15 ENTREP1 CFLAR GRIN2B ZNF678 AHCTF1 TMEM178B KCNIP4 CSMD1 NRXN3 BCL9L ZNF740 LMTK2 AGO1 UBE2Q2 CDKL5 USP43 ZNF177 DCTN5 CTTNBP2 FOXP1 AGMO SH3GLB1 GABRG3 KDM4B THOC6 ARHGAP10 TTC7A CACNA2D3 TNRC18 B3GALT1 SCP2 SCLY MTR NFIC CTNND2 ARHGAP24 SRD5A3 MARK1 GRIK2 VAC14 ESX1 HCRTR2 SNX29 SCEL FAM171B LDB2 SGCZ HS3ST2 AK3 TIAM1 CCDC57 PITPNM2 HIVEP3 FUT8 KANK4 DNAH6 CNTN4 UBE2V1 CDH7 ADI1 CPN1 STAB2 CDC42BPA RAD17 EZH2 UBXN2A NUP155 LRIG1 PNPT1 ECSCR GRAP TAS2R1 RERG CDH23 GNAI3 NOSTRIN GRM8 SMOC2 HERC1 PGBD5 SNRPN DLGAP1 UBN2 AHI1 SLC1A1 EGFLAM BRD10 TPPP ASCC3 SORBS2 ADD1 SNX2 INPP4B ACBD5 PHF11 GCM1 SH3TC1 PPM1L CADPS DCAF13 BIN3 CRHR1 PXDNL PTDSS1 GPR143 PTPRK ZNF862 FARP1 TCF7 HPSE2 AIPL1 MYT1L WWC3 MBP ABHD8 DEPDC5 IL10RB ZNF562 SLC30A8 PJVK CCBE1 CD163L1 SHISA6 TAF3 TIMM22 TRPV1 MAPK10 KIAA1549 DOCK1 ESRRG PRDM15 NECTIN1 NR3C2 TCF7L2 DGKG NREP EPHA6 LGSN PRDM10 TMEM132D GNAO1 PIK3C2G PPIP5K1 CPSF3 SAMD4A CDH13 NALCN CENPU FRMD3 PRKCG TSC2 TPD52 CPLX2 ANKLE2 SORBS1 TMC4 SRGAP3 SSBP2 IRAK3 TMEM163 PRUNE1 TTC9 NR5A2 CDIN1 INPP5A DGKB VWC2 BBX ARHGAP44 COL14A1 SCIN GRK1 DACH2 IGF1R DDX50 TMEM132C CERT1 AKNAD1 MAGI3 SLC28A3 SARS1 BNC2 CAMTA1 COPA MAGI2 ERC1 RAB38 ZNF232 LRRTM4 CDH18 EPN2 SYCP2 NACC2 GPR156 HTD2 RYR2 ANKRD6 PAPLN SLC16A2 KMT2C ZNF675 ADGRL3 EEF1D RBFOX3 SUPT3H SAV1 CHLSN CNTN3 ASTN2 SYN3 NUP205 CTDP1 RNF38 ZFHX3 GRK5 HDAC9 CAPN2 MBNL1 PTGES3L HSD17B12 ZNF273 CCN6 GALNT7 SLC4A4 CLN3 DCAF8L2 RNF185 SCN11A CPNE4 SPRED2 ATP2B3 MIER1 ANO1 PLXNC1 SOS2 SUGCT WDFY2 TRARG1 SERPINI1 PARD3B AAGAB RFT1 CCDC152 ZNF664-RFLNA HCLS1 KRT27 MLLT3 GRID1 MACROD2 MEGF10 SPTLC2 MTMR1 PDGFRL ZDHHC14 PTPRG RBFOX1 KSR2 EXOC3L4 OAT PIEZO2 FAM107A SH3PXD2B IQCJ KIAA0232 USP6 PLCG2 ARL17B NPAS2 TBC1D22A NPY1R CDH4 RASGRP3 NKAIN2 RBKS KIRREL3 CAST HPS4 TECPR2 UBE2W TRPM3 MYPN HMCN2 DOCK4 OLFM4 PPFIBP2 ZNF439 SAMD14 OOSP3 TARS1 TIMP2 PIWIL1 VSTM4 BICC1 LINGO1 PDE4D PIGU MYO16 FHIP1A JAKMIP3 TRIM24 MTPN MACROH2A2 ELL PRDM5 IMMP1L AVEN SETDB2 SOX5 DMD TAFA5 MPDZ RBPMS PPEF1 GTF2IRD1 DPP10 PRICKLE2 SLC13A3 FBP2 OSBPL5 SNX13 DENND1A

Column: Table1.xlsx-Admera_HBV_Cas12a_gRNA4-Gene
Genes (171): CENPP KCNMA1 GPATCH2 INCENP MICU1 MFSD11 FNDC3A TANK EPHB2 RPL39L LRFN2 RAI1 FAM13C UXS1 PTK2B MAF SYTL3 BCAR1 TOM1L2 TMPRSS6 LRRTM4 GSK3B UBL7 COP1 VTI1A SEPTIN9 SLC43A1 MAMDC2 MS4A2 TRABD2B HUNK SYNE3 ITGAM TEKT5 SETD2 SCFD1 SUCLG2 NYAP2 TYW1 CATSPERG CACNA1E BLTP1 BDP1 PRKCI TANGO6 CSNK2A2IP TCAIM AAK1 RPN2 ZMIZ1 HPSE2 CD300E TMEM196 PTDSS1 DLC1 TENT2 ZNF292 KSR2 TOX3 PELI2 TRDMT1 BMP2K CYYR1 TNKS JAM3 SPIRE1 SHROOM2 TPK1 ARL11 TMEM230 KIRREL3 GPBP1L1 ADAMTS17 APBA1 HRNR CSRNP3 GLIS3 EML6 NAPEPLD SCN11A FBXO16 OSTF1 ASPA AK8 MAPK4 CDK17 PKHD1 CLIC5 SHISA9 FAM78B PRICKLE2 USP9X YTHDC2 OSMR AFDN STK24 DTNA SH3GL2 SYT1 NT5C1A SLC35F1 POU6F2 HCLS1 SYNJ2BP KRT79 TCF12 IQGAP2 PRUNE1 PXN RORA CYRIA ZHX2 CARS1 BMP1 RBM33 GORAB WDR93 SLC5A1 TLL1 SEL1L2 FBXO4 ROBO1 WDR37 MRGBP KANSL3 DLGAP2 TESK2 GNAT3 GPRIN2 PRORP GRID1 MRPS31 DSCAML1 EFHB BAZ2B ARID2 CFAP263 EPHB1 ITSN1 GNA12 PDGFC CCDC170 GSE1 PTP4A3 PDE1A PCP4L1 RPH3AL USP37 AGMO SQOR BMP7 CIITA STXBP6 ENOX2 ADGRG2 SLC35D4 ZFHX3 STPG2 PTPRG NRXN3 SLC24A2 DPP10 MYT1 MYLK3 CNTNAP2 LRMDA BBX SLC12A5 FER1L6 WLS PCNX2
